Paper: PMC11960533
Source: Rummagene, which extracts columns of genes from supplementary tables. Genes are given as human symbols even where the study used another organism, and not in the table's order.

Column: mmc3.xlsx-C_Sig_DEGs_in_PDC-PD2-Gene; mmc3.xlsx-F_PDC-PD2_RPKM_heatmap-Unnamed_0
Genes (618): A2M ABCA4 ABCA5 ABCC4 ACKR1 ACKR3 ADAMTS12 ADAMTS9 ADAMTSL3 ADARB2 ADRA1D AHNAK AK4 AK7 ALOXE3 AMIGO2 ANGPT2 ANKRD53 ANXA11 AP1S3 APOE ARL17A ARMCX6 ASIC4 ATP6V1B1 AXL B3GALT1 BCL11A BCL3 BEND4 BEX5 BFSP1 BMP4 BMP6 BRS3 C19orf81 C1orf115 C3orf70 C4B C6orf118 C6orf141 CACNA1B CACNA1E CACNA2D3 CACNG3 CALCR CALCRL CALD1 CALN1 CAPS2 CARD10 CAT CAVIN1 CAVIN2 CCDC17 CCDC39 CCDC71L CCDC8 CCDC80 CCK CCKBR CCN1 CDH1 CDH18 CDH20 CDH23 CDH6 CDYL2 CEBPZOS CELSR1 CFAP20DC CFAP47 CFAP54 CFAP61 CFC1 CFLAR CHRD CHRM2 CHRNA3 CHST15 CHST6 CIMAP3 CLEC11A CLEC2D CMBL CMKLR2 CNR1 CNTN2 COL11A1 COL12A1 COL15A1 COL25A1 COL2A1 COL3A1 COL4A1 COL6A2 COL8A1 COL9A1 CORIN CORT COX7A1 CPA4 CPNE4 CPNE8 CRABP1 CRB2 CRHBP CRHR2 CRISPLD1 CSMD1 CSMD2 CSPG4 CSRP1 CTPS2 CTSF CTSO CTXND1 CXCL12 CXCL14 CXXC5 CYBA CYP1B1 DAB2 DACT2 DCAF12L2 DECR1 DENND1B DEPTOR DHRS3 DIO3 DLC1 DLEU7 DNAH9 DOCK10 DOCK5 DPP6 DRD2 DRP2 DSCAM DTL DTX3L DUSP2 DUSP9 DYNLT3 DYSF EDIL3 EGR3 EHD2 ELAPOR2 ELFN1 ELFN2 ELK3 ELMOD1 EMILIN3 EMX2 ENC1 ENKUR ENPP2 EPHA4 EPHA8 EPHB6 ESRRB ETFB EYA4 EYS FAM120B FAM135B FAM43A FAM43B FAM90A1 FANK1 FAXDC2 FBN1 FBXO32 FEZF2 FGD5 FGF14 FGF19 FGFR2 FGFR3 FHIT FIBCD1 FLI1 FLRT2 FOLH1 FOSL1 FOXA1 FOXC1 FOXC2 FOXJ1 FOXO1 FRZB FZD7 GABRA1 GABRA4 GABRB2 GABRG1 GABRG2 GADD45B GATA2 GATA3 GBX1 GBX2 GDPD2 GFRA2 GJC1 GJD2 GLB1L3 GLRA2 GPC5 GPNMB GPR12 GPR149 GPR26 GPR50 GPR88 GREB1L GRID2 GRIK1 GRM4 GRM5 GRM6 GRM8 GSC2 GUCY1A1 GUCY1B1 H2AC14 H2AC16 H2AC25 H2BC13 H2BC14 H2BC9 H3C10 H4C13 HAAO HAP1 HAS1 HEG1 HKDC1 HLA-DQB1 HMCN1 HMX1 HMX2 HMX3 HPS1 HRH2 HS3ST5 HSD11B2 HSD17B7 HSPA6 HSPG2 IAH1 IGF2 IGFBP7 IGFBPL1 IGLON5 INSM2 INSRR IQGAP3 IRX1 ISL1 ISM1 ISM2 ITGA1 ITGA5 ITPKB ITPR1 JAG1 JAKMIP1 KCNA4 KCNJ2 KCNJ3 KCNJ5 KCNK2 KCNQ3 KCTD12 KHDC1 KHDRBS3 KIAA1217 KIF19 KIF20A KIRREL3 KISS1R KIZ KL KLF8 KLHDC1 KRT19 KRT80 L3MBTL4 LARGE1 LGALS1 LGALS3 LGALS8 LHX1 LHX5 LHX6 LHX8 LHX9 LIFR LMCD1 LMOD1 LOX LOXHD1 LPAR1 LPAR6 LPCAT2 LPIN3 LPL LRFN2 LRP2 LRP4 LRR1 LRRC26 LRRC61 LRTM2 LY6E LY6H LYNX1 MAB21L1 MAFB MAGIX MAMDC2 MAP10 MAP1LC3A MAP3K5 MAPK15 MASP1 MBNL3 MCC MEGF10 MEIS2 MELTF MGST1 MINAR2 MKRN2OS MMP14 MMP2 MMRN1 MOB3C MPV17L MSTN MSX1 MT-ND4L MXI1 MXRA5 MYC MYL9 MYO1F MYO5B MYRIP NALF2 NCEH1 NDE1 NDNF NDST3 NECAB1 NEK7 NFIX NGFR NID1 NID2 NNAT NOX4 NPHP1 NPR3 NPTX2 NPY NQO1 NR2F2 NR4A1 NR4A2 NR5A1 NRGN NRK NSUN7 NTM NTN1 NTRK1 NTS NUDT8 NWD2 NXPH3 OAF OCA2 OLIG1 OPCML OPRK1 OTOF OTP OXSM P2RX6 P2RY1 PALMD PAPSS2 PAQR9 PBK PCDH18 PCDH8 PCDH9 PCDHA1 PCDHA10 PCDHA2 PCDHA5 PCDHA6 PCDHGA1 PCDHGA3 PCDHGA8 PCDHGB5 PCDHGB6 PCDHGB7 PCP4 PCSK1 PDE10A PDE1A PDE1B PDE6B PDE7B PDE8B PDGFD PDK4 PDLIM1 PDLIM4 PDZRN3 PEG3 PERP PEX39 PHACTR3 PHLDA2 PIEZO2 PIK3AP1 PKDREJ PKIB PKN3 PLAU PLPPR1 PLXNC1 PMP22 PNMT PNPLA4 POU3F2 POU3F3 POU4F1 PPP1R1A PPP2R2C PRDM12 PRDM13 PRIMA1 PRKAR1B PRLHR PROX1 PRRG3 PRRX1 PRSS23 PRSS56 PTCHD4 PTER PTPRB PTPRT PTPRU PTPRZ1 PXMP4 QPCT RADIL RAI2 RBFOX1 RBPMS2 RELN RERG RFLNB RFX4 RGS16 RHBDL2 RHOV ROBO3 RPH3A RPP25 RSPH1 RSPH9 RTN4RL2 RUNX1 RUNX1T1 RXRG RYR2 S100A11 S100A16 SALL3 SAMD3 SATB1 SATL1 SAXO2 SBK2 SCML1 SCPEP1 SCRT2 SDC4 SEMA3E SFRP1 SH3BP5 SHD SHOC1 SIRPA SIX6 SLA SLC16A4 SLC1A6 SLC24A4 SLC30A3 SLC35F3 SLC3A1 SLC4A10 SLC5A4 SLC9A9 SLCO1A2 SLFN12 SLFN5 SLIT2 SNCG SORCS3 SOX21 SOX3 SOX5 SP5 SPACA6 SPATA31G1 SPATA46 SPEF1 SPHKAP SPOCK1 SPON1 SPP1 ST3GAL1 STARD13 STK32A STRA6 STXBP5L SULF1 SUSD4 SYCE2 SYN2 SYNPR SYT3 TAC3 TAGLN TAL1 TBX1 TCEAL5 TCHH TEAD4 TEX15 TGFB2 THEM6 THSD4 THSD7B TK1 TMCC3 TMEM160 TMEM168 TMEM42 TMEM74 TMTC1 TNC TNFRSF12A TNFSF9 TNNC1 TNNT1 TP53 TPBGL TPD52L1 TPM2 TRIM4 TRIM58 TRIM7 TRPC5 TRPM8 TTLL9 TUSC1 TVP23A UACA UBXN10 UNCX USH2A UVRAG VAX2 VN1R1 VSIG10L VSTM2A VSTM2B VSX2 VWC2L WIPF3 WNT5A ZFP41 ZFPM2 ZIC1 ZIC3 ZIC4 ZIM2 ZNF135 ZNF175 ZNF229 ZNF233 ZNF311 ZNF423 ZNF441 ZNF474 ZNF558 ZNF560 ZNF578 ZNF585B ZNF726 ZNF728 ZNF785 ZNF835 ZNF841 ZNF844 ZSCAN1 ZXDA

Column: mmc3.xlsx-D_Sig_DEGs_in_WT-VKI1-Gene; mmc3.xlsx-G_WT-VKI1_RPKM_heatmap-Unnamed_0
Genes (1494): A2M AAMDC ABCA12 ABCA8 ABCC4 ABCG4 ABHD15 ABI3BP ABLIM1 ABTB3 ACACB ACADVL ACMSD ACOT9 ACSS1 ACTA2 ACTG2 ACTL10 ACTN1 ACTN4 ADA ADAM9 ADAMTS1 ADAMTS12 ADAMTS15 ADAMTS16 ADAMTS3 ADAMTS5 ADAMTS9 ADAMTSL1 ADAMTSL2 ADAMTSL3 ADARB2 ADD3 ADGRA1 ADGRA2 ADGRG6 ADGRL2 ADM2 ADRA1B ADRA1D ADRA2A AFF1 AGPAT2 AGTRAP AHNAK AHNAK2 AHR AHRR AJUBA AK2 AK4 AK5 AKAP5 AKAP7 AKR1C2 ALCAM ALDH3B1 AMIGO2 ANGPT2 ANGPTL1 ANGPTL2 ANKRD1 ANKRD33B ANKRD9 ANLN ANO6 ANOS1 ANTXR1 ANTXR2 ANXA1 ANXA11 ANXA2 ANXA3 ANXA5 ANXA6 AP1S3 APCDD1 APLN APOBEC3C APOD APOL2 APOLD1 ARAP2 ARFGEF3 ARHGAP11A ARHGAP11B ARHGAP22 ARHGAP25 ARHGAP29 ARHGAP31 ARHGAP36 ARHGAP42 ARHGAP6 ARHGEF17 ARHGEF26 ARHGEF6 ARID3C ARID5A ARL4D ARSJ ARX ASCL1 ASF1B ASIC1 ASIC4 ASPM ATAD2 ATL3 ATP10A ATP1A2 ATP2B4 ATP8A1 AURKB AXL B2M B3GALT1 B3GAT2 B3GNT2 B3GNT4 BAG3 BCAM BCAN BCHE BCL11A BCL2L12 BCL3 BCL6 BDH2 BDNF BEND4 BEX5 BFSP1 BHLHE40 BIRC5 BMAL1 BMP1 BMP2 BMP3 BMP4 BMP7 BMPR1B BOC BOK BRCA2 BRS3 BTBD19 BUB1 BUB1B C12orf75 C1QL3 C1R C1orf115 C1orf216 C1orf226 C5 CA12 CA2 CACNA1E CACNG1 CACNG3 CALB2 CALCR CALCRL CALD1 CALY CAPN6 CAPS2 CARD10 CAST CAV1 CAV2 CAVIN1 CAVIN2 CBFA2T3 CBLN2 CCDC102A CCDC7 CCDC8 CCDC80 CCDC9B CCL2 CCN1 CCN2 CCNA2 CCNB1 CCNB2 CCND1 CCND2 CCNJL CD109 CD37 CD55 CDC20 CDC42EP1 CDC45 CDC6 CDCA2 CDCA5 CDCA7 CDCA8 CDH1 CDH10 CDH18 CDH20 CDH23 CDH7 CDH9 CDHR1 CDHR3 CDK1 CDK2 CDK6 CDKN1A CDKN2B CDKN3 CDYL2 CEACAM21 CEBPD CEBPZOS CELSR1 CENPE CENPF CENPI CENPN CEP55 CFLAR CGA CGNL1 CHAT CHODL CHRM2 CHST14 CHST15 CHST3 CHST6 CHST7 CHSY3 CIMAP1A CIROZ CKAP2L CKS1B CLCF1 CLDN1 CLDN6 CLIC1 CLIC6 CLSTN2 CMBL CMTM1 CMTM3 CNKSR3 CNN1 CNR1 CNTN4 CNTN5 CNTN6 CNTNAP5 COBLL1 COL11A1 COL12A1 COL14A1 COL18A1 COL1A1 COL1A2 COL25A1 COL27A1 COL2A1 COL3A1 COL4A1 COL4A5 COL4A6 COL5A1 COL5A2 COL5A3 COL6A2 COL8A1 COL9A3 CORT COX7A1 CPA4 CPT1A CRABP2 CRB2 CREB5 CRIM1 CRISPLD1 CRTAP CRYAB CRYBG3 CRYM CSF1 CSMD1 CSMD3 CSPG4 CSRNP1 CSRP1 CTBS CTDSP1 CTNNA1 CTNNA3 CTSO CTSZ CWF19L1 CXCL12 CXCL14 CXCL16 CXCR4 CXXC5 CYFIP1 CYP1B1 CYSLTR2 CYSTM1 DAB2 DAP DCC DCT DDIAS DDR2 DEPDC1 DEPDC1B DEPTOR DHCR7 DHRS3 DHRS4 DHRS4L2 DIAPH3 DIO2 DIO3 DKK2 DLEU7 DLGAP5 DLK1 DLX5 DNAH9 DNAJC3 DNASE2 DNMBP DNMT3B DOCK1 DOCK10 DOCK5 DOCK6 DOCK9 DOK5 DPY19L1 DRAM1 DSC2 DSCAM DSG2 DSP DTL DTX3L DUSP10 DUSP5 DZIP1L E2F1 E2F2 E2F7 ECE2 ECHDC2 ECT2 EDA2R EDN1 EDNRB EEPD1 EFEMP2 EFNA4 EFNA5 EFS EGF EGFR EHD2 EHD4 EIF5A2 ELK3 ELN ELOVL1 EMID1 EML5 EMP1 EMP2 EMP3 EMX2 ENC1 ENO4 ENOSF1 ENPP2 ENTPD2 ENTREP1 EOGT EPAS1 EPB41L2 EPDR1 EPHA2 EPHA4 EPHA8 EPHB4 EPHB6 EPPK1 ERAP2 ERBB4 ESPL1 ESRRB ESYT1 ETS1 ETV1 ETV5 EVA1A EVA1B EXO1 EYA2 EYA4 EZR F11R F12 F2RL1 F3 FABP6 FAH FAM107A FAM111A FAM111B FAM114A1 FAM135B FAM181A FAM181B FAM184B FAM90A1 FANCB FANCD2 FANCI FAR2 FBLN5 FBN1 FBN2 FBXL7 FCGRT FEZ2 FEZF1 FGF14 FGF19 FGF2 FGF5 FGFBP3 FGFR2 FGFR3 FGFRL1 FIBCD1 FIGN FIGNL2 FKBP10 FKBP14 FKBP7 FKBP9 FLI1 FLNA FLNB FLNC FLRT3 FN1 FNDC3B FOSL1 FOSL2 FOXJ1 FOXM1 FOXO1 FOXP2 FRAS1 FREM2 FRMD4B FRMD6 FRZB FSIP2 FSTL1 FUCA2 FXYD7 FYCO1 FZD2 FZD4 FZD5 FZD6 FZD7 FZD8 GABRA1 GABRB2 GABRE GABRG1 GABRG2 GAD2 GADD45B GALM GALNT10 GALNT7 GAS2L1 GAS2L3 GASK1B GATA2 GATA3 GBX1 GBX2 GCNT2 GDPD2 GEM GHR GJA1 GJD2 GLB1L3 GLCE GLI3 GLIPR2 GLIS3 GLMP GLS2 GLUD2 GMDS GNG11 GNG12 GNG5 GPC3 GPC4 GPC5 GPC6 GPD2 GPER1 GPNMB GPR12 GPR37L1 GPR50 GPR63 GPRC5C GPX8 GREB1 GRID2 GRID2IP GRM1 GRM8 GSG1 GSN GSTK1 GSTM4 GSTP1 GTSE1 GUCA1A GUCY1A1 H1-0 H1-2 H1-4 H2AC6 H2AC8 H2BC14 H2BC15 H2BC26 H2BC5 H3C11 H3C12 H3C2 H3C7 H3C8 H4C11 H4C13 H4C3 H4C4 H4C5 HAP1 HCN1 HDAC4 HDC HEATR5A HEBP1 HEG1 HEPH HES1 HES5 HEY1 HEYL HFM1 HHIP HJURP HK2 HK3 HKDC1 HLA-A HLA-B HLA-C HLA-DPB1 HLA-E HMCN1 HMGA2 HMGB2 HMMR HMX1 HMX2 HMX3 HRH2 HS3ST5 HSD17B14 HSPA12A HSPA1A HSPA4L HSPB1 HSPB8 HSPG2 HTR1B HTR7 HTRA1 HYCC1 ID1 ID3 IER3 IER5L IFI44 IFI6 IFIT2 IFITM10 IFITM2 IFITM3 IGDCC3 IGF1 IGF2 IGFBP3 IGFBP4 IGFBP5 IGFBP7 IGFBPL1 IKBIP IL13RA1 IL17RA IL17RC ILDR2 IMPA2 INAVA INF2 INPPL1 INSRR INSYN2B INTU IQCJ-SCHIP1 IQGAP1 IQGAP2 IQGAP3 IRAK4 IRS1 IRS4 ISL1 ISLR2 ITGA1 ITGA2 ITGA4 ITGA5 ITGA6 ITGA9 ITGAV ITGB1 ITGB4 ITGB5 ITGB8 ITPKA ITPKB ITPR1 ITPR2 ITPR3 ITPRIPL2 JAG1 JAM2 JCAD KANK2 KCNA1 KCNH1 KCNJ3 KCNJ5 KCNK12 KCNK2 KCNK9 KCNN3 KCNQ4 KCNQ5 KCNS3 KCTD12 KDELR3 KHNYN KIAA1217 KIAA1671 KIF11 KIF14 KIF15 KIF18A KIF18B KIF1C KIF20A KIF23 KIF2C KIF4A KIFC1 KIRREL2 KISS1R KIT KITLG KIZ KLF5 KLHDC1 KLHL4 KNL1 KREMEN1 KRT17 KRT18 KRT8 KRT80 KY LAMA4 LAMA5 LAMB1 LAMB2 LAMC1 LARGE2 LDHD LDLRAP1 LFNG LGALS1 LGALS3BP LGI2 LGI3 LGR4 LHFPL5 LHX1 LHX2 LHX5 LHX6 LHX8 LHX9 LIFR LIMA1 LIMCH1 LIMS1 LIN28A LIN28B LINGO3 LIPG LIPT1 LITAF LIX1 LLGL2 LMCD1 LMO2 LOX LPAR1 LPCAT2 LPL LPP LRATD2 LRIG1 LRIG3 LRP10 LRP2 LRP4 LRRC1 LRRC3B LRRC71 LRRK1 LSR LTBP1 LTBP3 LYG1 LYNX1 MAD2L1 MAF MAGIX MAGT1 MAMDC2 MAN1A1 MAOA MAOB MAP1LC3A MAP3K20 MAP3K5 MAP3K8 MAP4K1 MARVELD1 MASP1 MATN2 MBNL1 MBNL2 MBNL3 MBP MCAM MCC MCF2 MCHR1 MCM10 MCM3 MCM6 MCUB MDFI MDFIC MDK ME1 MEGF10 MELK MERTK MET METRNL MFGE8 MGAM2 MGST1 MICA MID1 MID1IP1 MIS18BP1 MITF MKI67 MLC1 MMP14 MMP2 MMRN1 MOV10 MPPED2 MPV17L MRC2 MSN MSRA MSRB3 MSTN MSX1 MT-CO3 MT-ND2 MT-ND3 MTMR10 MTMR11 MXD3 MXI1 MXRA5 MYBL1 MYBL2 MYD88 MYH9 MYL12A MYL9 MYLK MYO10 MYO1C MYO1E MYO5B MYO5C MYOF MYRIP NAAA NACC2 NALF2 NAP1L2 NAV2 NBPF14 NBPF19 NBPF26 NCAPG NCAPH NCEH1 NDC80 NDE1 NDNF NDRG1 NDST4 NEDD1 NEDD4 NEDD9 NEK11 NEK2 NEK6 NELL1 NEMP1 NES NEXN NFATC1 NFATC4 NFE2L2 NFIA NFIB NFIC NFIX NFKB2 NHERF1 NHSL1 NID1 NKAIN4 NKX6-2 NLK NLRX1 NMRAL1 NNAT NOG NOS1 NOTCH1 NOTCH2 NOTCH3 NPAS2 NPC2 NPHP1 NPNT NPR3 NPTX2 NPY NQO1 NR2E1 NR2F2 NR3C2 NR4A2 NR4A3 NR5A1 NRK NRP2 NT5DC3 NTM NTN1 NTRK1 NTRK2 NUAK2 NUDT19 NUF2 NUSAP1 NWD2 NXN OAF OCA2 OCLN OGFRL1 OLFM3 OLFML2A OLFML2B OLIG1 OLIG2 OPRK1 ORC1 OSBPL10 OSGIN1 OSTF1 OSTN OTP P2RY1 P3H2 P4HA2 PABPN1L PACSIN3 PAG1 PALD1 PALLD PALM2AKAP2 PALMD PAPLN PAPPA PAPSS2 PAQR9 PARD3B PARM1 PARP14 PARP4 PARVA PAWR PAX5 PBK PBOV1 PBXIP1 PCBP3 PCDH18 PCDH7 PCDH8 PCDHA2 PCDHA6 PCDHGA10 PCDHGA2 PCDHGA4 PCDHGB1 PCDHGB3 PCDHGB4 PCDHGB5 PCDHGB7 PCDHGC4 PCGF5 PCP4 PCP4L1 PCSK2 PCSK5 PCSK9 PDE10A PDE12 PDE1B PDE1C PDE4B PDE5A PDE6B PDE7B PDE8B PDGFB PDGFC PDGFRA PDGFRB PDIA5 PDLIM1 PDLIM3 PDLIM4 PDLIM5 PDLIM7 PDPN PDZRN3 PGGHG PGM2 PHACTR3 PHF19 PHLDA1 PHLDA2 PHLDB2 PHYHD1 PI15 PIEZO1 PIEZO2 PIMREG PIR PKD1L1 PKIB PKN3 PKP2 PLA2G3 PLAAT3 PLCB4 PLCD1 PLCD3 PLCE1 PLCXD3 PLD2 PLEC PLEKHA4 PLEKHG1 PLEKHG4B PLEKHH2 PLIN2 PLIN3 PLK1 PLP2 PLPP3 PLPP7 PLPPR1 PLTP PLXDC2 PLXNA2 PLXNC1 PLXND1 PMFBP1 PMP22 PNOC POGLUT3 POMC PON2 POPDC1 POU3F1 POU3F2 POU3F3 POU3F4 POU4F1 POU6F2 PPARA PPARGC1A PPP1R14C PPP1R1A PPP1R3B PPP2R5A PRC1 PRDM12 PRDM16 PREX1 PRIMA1 PRKCB PRKCD PRLHR PRND PROS1 PRR11 PRR16 PRR18 PRR5L PRRG3 PRRX1 PRSS23 PRSS56 PRTG PSTPIP2 PTER PTGER3 PTGER4 PTGFRN PTN PTPN14 PTPN3 PTPRB PTPRM PTPRZ1 PUS7L PWWP3B PXDC1 PYGL QKI QPRT QTMAN RAB11FIP1 RAB13 RAB27A RAB31 RAB32 RAB34 RAB43 RAD51 RADIL RAI14 RAPGEF5 RASD2 RASGRF2 RASGRP1 RASGRP2 RASSF4 RAX RBM20 RBM24 RBM47 RBMS1 RBPMS RCCD1 RDH10 REC8 REEP4 RELL1 REST RET RFLNB RFTN1 RGMA RGS16 RGS6 RHBDF1 RHOC RHPN2 RIN3 RIOX2 RIPK2 RND1 RNF213 ROBO3 ROR2 RORA RORB RPH3A RPL39L RRAS RREB1 RRM2 RTBDN RTKN2 RTL1 RUNX1 RUNX1T1 RUNX2 RWDD2B S100A10 S100A11 S1PR1 S1PR3 SACK1G SALL1 SAMD3 SAMD4A SAT1 SATL1 SCARA3 SCARF2 SCD SCN4B SCN7A SCPEP1 SDC2 SDC4 SDK2 SEC24D SEMA3D SEMA3F SEMA7A SERF1B SERPINB6 SERPINB9 SERPIND1 SERPINE1 SERPINF1 SERPINH1 SERTAD4 SERTM1 SEZ6 SFR1 SFRP1 SFRP4 SGMS2 SGO2 SH3BP4 SH3D19 SHC1 SHCBP1 SHD SHISA2 SHOC1 SHOX2 SHROOM3 SIAH3 SIDT1 SIK1 SIM2 SIPA1L1 SIPA1L2 SIRT4 SIX3 SIX5 SIX6 SKA1 SLC12A4 SLC15A3 SLC16A1 SLC16A4 SLC17A6 SLC17A8 SLC18A3 SLC1A2 SLC1A3 SLC1A6 SLC22A12 SLC2A10 SLC2A12 SLC35D2 SLC35G6 SLC4A2 SLC4A4 SLC6A15 SLC6A16 SLC7A11 SLC7A2 SLC7A8 SLC9A2 SLCO1A2 SLCO1C1 SLFN5 SLIT2 SLIT3 SLITRK1 SMAD3 SMAD6 SMAD9 SMC2 SMC4 SMIM18 SMOC1 SMTNL2 SNCG SNED1 SNTB1 SNX33 SORBS3 SOX1 SOX2 SOX21 SOX3 SOX5 SPAG1 SPAG5 SPARC SPARCL1 SPATA46 SPC24 SPHK1 SPINK5 SPINT1 SPON1 SPRY2 SPX SREBF1 SRMS SSTR2 ST8SIA5 STAC2 STARD9 STAT6 STC1 STEAP3 STING1 STK17B STK3 STK32A STK32B STON1 STUM SUCLG2 SULF1 SULF2 SUSD4 SVEP1 SYDE1 SYN2 SYNGR2 SYNJ2 SYNPO SYNPO2L SYPL1 SYT11 SYT15 SYTL3 SYTL4 TAC1 TAC3 TACC3 TAFA5 TAGLN TAGLN2 TAL1 TANC1 TAP1 TBC1D10C TC2N TCERG1L TCF7L2 TCTA TEAD1 TEAD2 TEAD3 TEAD4 TENM2 TENT5A TENT5B TEX14 TEX15 TF TFPI2 TGFB1 TGFB1I1 TGFB2 TGFBR2 TGIF1 TGIF2 TGM2 THBS1 THBS2 THNSL2 THSD4 THSD7A TICRR TIMP1 TIMP3 TJP2 TK1 TLCD2 TLL1 TLN1 TMBIM1 TMC6 TMCC3 TMEM109 TMEM123 TMEM132D TMEM144 TMEM213 TMEM229B TMEM232 TMEM255A TMEM272 TMEM45A TMEM54 TMEM63A TMEM74 TMSB15A TMT1A TMTC1 TNC TNFRSF12A TNFRSF1A TNNI3 TNR TNS3 TOM1L1 TOP2A TP53 TPBG TPD52L1 TPM1 TPM2 TPP1 TPX2 TRAF5 TRAM2 TRHR TRIL TRIM22 TRIM25 TRIM5 TRIM56 TRIP10 TRIP13 TRIP6 TRMT2B TROAP TSHR TSHZ1 TSPAN12 TSPAN32 TSPO TSPYL5 TTC12 TTF2 TTK TTYH1 TTYH2 TUBB6 TVP23A TXNIP TXNRD2 TYMS TYW3 UAP1L1 UBE2C UHRF1 UNC13C UNC5B UNC5C UNC93B1 UNCX UPP1 USP44 USP53 UVRAG VANGL1 VASN VAV3 VAX1 VCAM1 VCL VEGFA VGLL3 VIM VSTM2A VWA5A VWA5B1 VWC2 VWC2L WASF2 WDR62 WEE1 WFS1 WIPF1 WIPI1 WNT3 WNT5A WNT8B WNT9A WWC1 WWC2 WWTR1 XKR8 XRCC2 XYLT1 YAP1 YBX3 YES1 ZBTB18 ZBTB42 ZC3HAV1 ZCCHC24 ZDHHC12 ZEB2 ZFHX3 ZFP36 ZFP36L1 ZFP36L2 ZIC1 ZIC3 ZIC4 ZMAT4 ZNF124 ZNF185 ZNF217 ZNF229 ZNF267 ZNF311 ZNF385B ZNF423 ZNF488 ZNF502 ZNF503 ZNF630 ZNF667 ZNF747 ZNF880 ZNF888 ZNF90 ZPLD1 ZWINT

Column: mmc3.xlsx-E_DEGs_both_PDC-PD2_WT-VKI1-Unnamed_0; mmc3.xlsx-H_WT-VKI1_PDC-PD2_RPKM_heatmap-Unnamed_0
Genes (217): A2M ABCC4 ADAMTS12 ADAMTS9 ADAMTSL3 ADARB2 AK4 AMIGO2 AP1S3 ASIC4 B3GALT1 BCL11A BEND4 BEX5 BFSP1 BRS3 CACNA1E CACNG3 CALCR CALCRL CCDC8 CCDC80 CDH1 CDH18 CDH20 CDH23 CEBPZOS CELSR1 CFLAR CHRM2 CHST6 CMBL CNR1 COL25A1 COL2A1 COL3A1 COX7A1 CRB2 CRISPLD1 CSMD1 CTSO CXCL12 CXCL14 CXXC5 DHRS3 DIO3 DLEU7 DNAH9 DOCK10 DTX3L EMX2 ENC1 ENPP2 EPHA4 EPHA8 EPHB6 ESRRB EYA4 FAM135B FBLN5 FGF14 FGF19 FGFR2 FGFR3 FIBCD1 FLI1 FOXJ1 FOXO1 FZD7 GABRA1 GABRB2 GABRG1 GABRG2 GATA2 GATA3 GBX1 GBX2 GDPD2 GJD2 GLB1L3 GPC5 GPR12 GPR50 GRID2 GRM8 GUCY1A1 H4C13 HAP1 HMCN1 HMX1 HMX2 HMX3 HRH2 HS3ST5 IGFBPL1 INSRR ISL1 ITPKB ITPR1 JAG1 KCNJ3 KCNJ5 KCNK2 KCTD12 KISS1R KIZ LHX1 LHX5 LHX6 LHX8 LHX9 LIFR LMCD1 LPL LRP2 MAGIX MAP1LC3A MASP1 MBNL3 MCC MEGF10 MMRN1 MPV17L MSX1 MXI1 MYO5B MYRIP NALF2 NDNF NPHP1 NPTX2 NR2F2 NR4A2 NR5A1 NTM NTN1 NTRK1 NWD2 OCA2 OLIG1 OPRK1 OTP P2RY1 PALMD PAPSS2 PAQR9 PBK PCDH18 PCDH8 PCDHGB5 PCDHGB7 PCP4 PDE10A PDE1B PDE6B PDE7B PDE8B PDZRN3 PHACTR3 PIEZO2 PLPPR1 PLXNC1 POU3F2 POU3F3 POU4F1 PPP1R1A PRDM12 PRIMA1 PRRG3 PRSS56 PTER PTPRB PTPRZ1 RADIL ROBO3 RPH3A RUNX1T1 SAMD3 SATL1 SCPEP1 SFRP1 SHD SHOC1 SIX6 SLC1A6 SLIT2 SNCG SOX21 SOX3 SOX5 SPATA46 SPON1 STK32A SULF1 SUSD4 SYN2 TAC3 TAL1 TEX15 TGFB2 THSD4 TMCC3 TMEM74 TMTC1 TPD52L1 TVP23A UNCX UVRAG VSTM2A VWC2L WNT5A ZIC1 ZIC3 ZIC4 ZNF229 ZNF311 ZNF423

Column: mmc6.xlsx-E_CnR_bound_PD2_VKI1_Heatmap-Unnamed_0
Genes (26): ABCC4 ADARB2 B3GALT1 BCL11A CELSR1 CNR1 FAM135B GABRB2 GLB1L3 HS3ST5 IGFBPL1 KCNJ3 KCTD12 MYRIP PCP4 PLPPR1 POU3F2 ROBO3 RUNX1T1 SLIT2 SOX21 SOX5 SUSD4 TMTC1 UNCX ZNF423

Column: mmc6.xlsx-G_Sorted_ASD_genes-ASD_genes
Genes (1106): ABAT ABCA10 ABCA13 ABCA7 ABCE1 ABL2 ACE ACHE ACTB ACTL6B ACTN4 ACY1 ADA ADCY3 ADCY5 ADGRL1 ADK ADNP ADORA2A ADORA3 ADRB2 ADSL ADSS2 AFF2 AGAP1 AGAP2 AGAP5 AGBL4 AGMO AGO1 AGO2 AGO3 AGO4 AGTR2 AHDC1 AHI1 AHNAK AKAP9 ALDH1A3 ALDH1L1 ALDH5A1 ALG6 AMPD1 AMT ANK2 ANK3 ANKRD11 ANKRD17 ANKS1B ANP32A ANXA1 AP1S2 AP2S1 APBA2 APBB1 APH1A AR ARF3 ARHGAP11B ARHGAP32 ARHGAP5 ARHGEF10 ARHGEF2 ARHGEF9 ARID1B ARID2 ARNT2 ARX ASAP2 ASB14 ASH1L ASMT ASPM ASTN2 ASXL3 ATP10A ATP1A1 ATP1A3 ATP2B1 ATP2B2 ATP6V0A2 ATRX AUTS2 AVPR1A AVPR1B AZGP1 BACE1 BAIAP2L1 BAZ2B BBS4 BCAS1 BCKDK BCL11A BCORL1 BICDL1 BICRA BIRC6 BRAF BRCA2 BRD4 BRINP3 BRSK2 BRWD3 BST1 BTAF1 BTRC C12orf57 C15orf62 C4B CA6 CACNA1A CACNA1B CACNA1C CACNA1D CACNA1E CACNA1F CACNA1G CACNA1H CACNA1I CACNA2D1 CACNA2D3 CACNB1 CACNB2 CADM1 CADM2 CADPS CADPS2 CAMK2A CAMK2B CAMK4 CAMTA2 CAPN12 CAPRIN1 CARD11 CASK CASKIN1 CASZ1 CAT CC2D1A CCDC88C CCDC91 CCIN CCNG1 CCNK CCSER1 CCT4 CD276 CD38 CD99L2 CDC42BPB CDH10 CDH11 CDH13 CDH22 CDH8 CDH9 CDK13 CDK16 CDK19 CDK5RAP2 CDK8 CDKL5 CDON CECR2 CELF2 CELF4 CELF6 CEP135 CEP290 CEP41 CGNL1 CHAMP1 CHD1 CHD2 CHD3 CHD7 CHD8 CHD9 CHKB CHM CHMP1A CHRM3 CHRNA7 CHRNB3 CHST2 CIB2 CIC CIMAP1D CLASP1 CLCN4 CLIP2 CLN8 CLTCL1 CMIP CMPK2 CNGB3 CNKSR2 CNOT1 CNOT3 CNR1 CNTN3 CNTN4 CNTN5 CNTN6 CNTNAP2 CNTNAP3 CNTNAP4 CNTNAP5 COL28A1 CORO1A CPEB4 CPSF7 CPT2 CPZ CREBBP CSDE1 CSMD1 CSMD3 CSNK1E CSNK1G1 CSNK2A1 CSNK2B CTCF CTNNA2 CTNNA3 CTNNB1 CTNND2 CTR9 CTTNBP2 CUL3 CUL7 CUX1 CUX2 CX3CR1 CYFIP1 CYLC2 CYP11B1 CYP27A1 DAGLA DAPP1 DCC DDC DDHD2 DDX23 DDX3X DDX53 DEAF1 DENR DEPDC5 DGKI DHCR7 DHX30 DIP2A DIP2C DIPK2A DISC1 DIXDC1 DLG1 DLG2 DLG4 DLGAP1 DLGAP2 DLGAP3 DLL1 DLX2 DLX3 DLX6 DMD DMPK DMWD DMXL2 DNAH10 DNAH17 DNAH3 DNER DNMT3A DOCK1 DOCK4 DOCK8 DOLK DPP10 DPP3 DPP4 DPP6 DPYD DPYSL2 DPYSL3 DRD1 DRD2 DRD3 DSCAM DST DUSP15 DVL3 DYDC1 DYDC2 DYNC1H1 DYRK1A EBF3 ECPAS EEF1A2 EFR3A EGR3 EHMT1 EIF3G EIF4E EIF4G1 ELAVL2 ELAVL3 ELOVL2 ELP2 ELP4 EMSY EN2 ENPP1 EP300 EP400 EPC2 EPHA1 EPHB1 EPHB2 EPPK1 ERBIN ERG ERMN ESR2 ESRRB ETFB EXOC3 EXOC5 EXOC6 EXOC6B EXT1 FABP4 FABP5 FAM47A FAN1 FAT1 FBN1 FBRSL1 FBXO11 FBXO33 FBXO40 FCRL6 FEZF2 FGA FGF13 FGF14 FGFR1 FHIT FMR1 FOXG1 FOXP1 FOXP2 FRG1 FRK FRMPD4 FXN G3BP2 GABBR2 GABRA3 GABRA4 GABRB2 GABRB3 GABRG3 GALNT10 GALNT13 GALNT14 GALNT2 GALNT8 GAS2 GATM GBE1 GDA GFAP GGNBP2 GIGYF1 GIGYF2 GLIS1 GLO1 GLRA2 GNAI1 GNAS GNB1L GNB2 GPC4 GPC5 GPC6 GPD2 GPHN GPR37 GPR85 GPX1 GRB10 GRIA1 GRIA2 GRIA3 GRID1 GRID2 GRID2IP GRIK2 GRIK3 GRIK4 GRIK5 GRIN1 GRIN2A GRIN2B GRIP1 GRK4 GRM5 GRM7 GSTM1 GTF2I GUCY1A2 H1-4 H2BC11 H4C11 H4C3 H4C5 HACE1 HCFC1 HCN1 HDAC4 HDAC8 HDLBP HECTD4 HECW2 HEPACAM HERC1 HERC2 HIVEP2 HIVEP3 HLA-A HLA-B HLA-DPB1 HLA-DRB1 HLA-G HMGN1 HNRNPD HNRNPF HNRNPH2 HNRNPK HNRNPR HNRNPU HNRNPUL2 HOMER1 HOXA1 HRAS HS3ST5 HSD11B1 HTR1B HTR3A HTR3C HUWE1 HYDIN ICA1 IGF1 IKZF1 IL1R2 IL1RAPL1 IL1RAPL2 ILF2 IMMP2L INPP1 INTS1 INTS6 IQGAP3 IQSEC2 IRF2BPL ITGA8 ITGB3 ITPR1 ITSN1 JARID2 JMJD1C KANK1 KANSL1 KAT2B KAT6A KAT6B KATNAL1 KATNAL2 KCNA2 KCNB1 KCNC1 KCNC2 KCND2 KCND3 KCNH5 KCNJ10 KCNJ15 KCNK7 KCNMA1 KCNQ2 KCNQ3 KCNS3 KCTD13 KDM1B KDM2A KDM2B KDM3A KDM3B KDM4B KDM4C KDM5A KDM5B KDM5C KDM6A KDM6B KHDRBS2 KIAA0232 KIAA1586 KIF13B KIF14 KIF1A KIF5C KIRREL3 KIZ KLF16 KLF7 KLHL20 KMT2A KMT2C KMT2E KMT5B KNG1 KPTN KRR1 KRT26 LAMA1 LAMB1 LAS1L LDB1 LDLR LEMD3 LEO1 LEP LILRB2 LIN7B LMTK3 LMX1B LNPK LRBA LRFN2 LRFN5 LRP1 LRP2 LRRC1 LRRC4 LRRC4C LZTR1 LZTS2 MACF1 MACROD2 MAGEL2 MAOA MAOB MAP1A MAP4K1 MAP4K4 MAPK3 MAPK8IP1 MAPT MARK1 MARK2 MAST3 MBD1 MBD3 MBD4 MBD5 MBD6 MBOAT7 MCM4 MCM6 MCPH1 MDGA2 MECP2 MED12L MED13 MED13L MED23 MEF2C MEGF10 MEGF11 MEIS2 MEMO1 MET METTL26 MFRP MIB1 MINK1 MKX MLANA MNT MRTFB MSANTD2 MSL3 MSR1 MSRA MSX2 MTF1 MTHFR MTOR MTSS2 MUC12 MUC4 MYCBP2 MYH10 MYH4 MYH9 MYLK MYO16 MYO1E MYO5A MYO5C MYO9B MYOCD MYT1L NAA15 NAALADL2 NACC1 NAV2 NAV3 NBEA NCAPH2 NCKAP1 NCKAP5 NCOA1 NCOR1 NDUFA5 NEGR1 NEO1 NEXMIF NF1 NFE2L3 NFIA NFIB NFIX NINL NIPA1 NIPA2 NIPBL NKX2-2 NLGN1 NLGN2 NLGN3 NLGN4X NLGN4Y NOVA2 NPAS2 NPFFR2 NR1D1 NR2F1 NR3C2 NR4A2 NRCAM NRP2 NRXN1 NRXN2 NRXN3 NSD1 NSD2 NSMCE3 NTNG1 NTNG2 NTRK1 NTRK2 NTRK3 NUAK1 NUDCD2 NUP133 NUP155 NXF1 NXPH1 OCRL OFD1 OPHN1 OR1C1 OR2M4 OR2T10 OR52M1 OTUD7A OTX1 OXT OXTR P2RX5 P4HA2 PABPC1 PACS1 PACS2 PAFAH1B2 PAH PAK1 PAK2 PAPOLG PARD3B PATJ PAX5 PAX6 PBX1 PC PCCA PCCB PCDH10 PCDH11X PCDH15 PCDH19 PCDH9 PCM1 PDCD1 PDE1C PDE3B PDK2 PDZD8 PEBP4 PER1 PER2 PEX7 PHF12 PHF14 PHF2 PHF21A PHF3 PHF7 PHF8 PHIP PHLPP1 PHRF1 PIK3CA PIK3CG PIK3R2 PITX1 PJA1 PLAUR PLCB1 PLCD4 PLN PLXNA3 PLXNA4 PLXNB1 PNPLA7 POGZ POLA2 POLR2A POLR3A POMGNT1 POMT1 PON1 POT1 POU3F3 PPFIA1 PPM1D PPP1R1B PPP1R9B PPP2CA PPP2R1B PPP2R5D PPP3CA PPP5C PREX1 PRICKLE1 PRICKLE2 PRKAR1B PRKCA PRKCB PRKD1 PRKD2 PRKDC PRKN PRODH PRPF39 PRPF8 PRR12 PRR14L PRUNE2 PSD3 PSMD11 PSMD12 PSMD6 PTBP2 PTCHD1 PTDSS1 PTEN PTGS2 PTK7 PTPN11 PTPN4 PTPRB PTPRC PTPRT PXDN PYHIN1 QRICH1 RAB11FIP5 RAB2A RAB39B RAB43 RAC1 RAD21 RAD21L1 RAI1 RALA RALGAPB RANBP17 RAPGEF4 RASSF5 RBBP5 RBFOX1 RBM27 REEP3 RELN RERE RFX3 RFX4 RFX7 RGS7 RHEB RHOXF1 RIMS1 RIMS2 RIMS3 RIT2 RLIM RNF135 RNF25 RNF38 ROBO2 RORA RORB RPL10 RPS6KA2 RPS6KA3 RSRC1 RUNX1T1 SAE1 SAMD11 SASH1 SATB1 SATB2 SBF1 SCAF1 SCAF4 SCFD2 SCGN SCN1A SCN2A SCN4A SCN8A SCN9A SCP2 SDC2 SEMA5A SENP1 SERPINE1 SET SETBP1 SETD1A SETD1B SETD2 SETD5 SETDB1 SETDB2 SEZ6L2 SF3B1 SGSH SGSM3 SH3RF1 SH3RF3 SHANK1 SHANK2 SHANK3 SHOX SIK1 SIN3A SIN3B SKI SLC12A5 SLC1A1 SLC1A2 SLC22A15 SLC22A9 SLC23A1 SLC24A2 SLC25A12 SLC25A27 SLC25A39 SLC27A4 SLC29A4 SLC35B1 SLC38A10 SLC45A1 SLC4A10 SLC6A1 SLC6A3 SLC6A4 SLC6A8 SLC7A3 SLC7A5 SLC7A7 SLC9A6 SLC9A9 SLCO1B3 SLITRK2 SLITRK5 SMAD4 SMARCA2 SMARCA4 SMARCC2 SMC1A SMC3 SMG6 SMURF1 SNAP25 SND1 SNTG2 SNX14 SNX5 SOD1 SON SORCS3 SOS2 SOX5 SOX6 SPARCL1 SPAST SPEN SPP2 SPRY2 SPTBN1 SRCAP SRGAP3 SRPRA SRRM2 SRSF11 SSRP1 ST7 ST8SIA2 STAG1 STK39 STX1A STXBP1 STXBP5 STYK1 SUPT16H SYAP1 SYBU SYCE1 SYN1 SYN2 SYNCRIP SYNE1 SYNGAP1 SYNJ1 SYP SYT1 SYT17 TAF1 TAF1C TAF4 TAF6 TANC2 TAOK1 TAOK2 TBC1D23 TBC1D31 TBC1D5 TBCEL TBCK TBL1X TBL1XR1 TBR1 TBX1 TBX22 TCEAL1 TCF20 TCF4 TCF7L2 TDO2 TECTA TEK TERB2 TERF2 TET2 TET3 TFB2M TFE3 THBS1 THRA TLE3 TLK2 TM4SF19 TM4SF20 TM9SF4 TMEM134 TMEM39B TMLHE TNPO3 TNRC6B TNRC6C TNS2 TOP2B TOP3B TPO TRAF7 TRAPPC2L TRAPPC6B TRAPPC9 TRIM23 TRIM32 TRIM33 TRIO TRIP12 TRPC5 TRPC6 TRPM1 TRPM3 TRPM6 TRRAP TSC1 TSC2 TSHZ1 TSHZ3 TSLIG3C TSPAN17 TSPAN4 TSPAN7 TSPOAP1 TTI2 TTN TUBGCP5 UBAP2L UBE2H UBE3A UBE3C UBN2 UBR1 UBR5 UIMC1 UNC13A UNC5D UNC79 UNC80 UPF2 UPF3B USH2A USP15 USP30 USP45 USP7 USP9X USP9Y VAMP2 VASH1 VDR VEZF1 VIL1 VPS13B VSIG4 VWA7 WAC WASF1 WDFY3 WDFY4 WDR26 WDR5 WNK3 WNT1 WWOX WWP1 XPC XPO1 XRCC6 YEATS2 YTHDC2 YWHAE YWHAG YWHAZ YY1 ZBTB16 ZBTB18 ZBTB20 ZBTB21 ZBTB7A ZC3H11A ZC3H4 ZFYVE26 ZMIZ1 ZMYM2 ZMYM3 ZMYND11 ZMYND8 ZNF18 ZNF292 ZNF385B ZNF462 ZNF517 ZNF548 ZNF559 ZNF626 ZNF711 ZNF713 ZNF774 ZNF804A ZNF827 ZSWIM6 ZWILCH

Column: mmc6.xlsx-H_Sorted_Epilepsy_genes-Epilepsy_genes
Genes (447): AAK1 ABCA2 ABCB9 ABCC8 ABL2 ACMSD ACOT4 ADD3 ADRA2B AGPAT3 AGTR2 AHCY AKAP6 AKR1C4 ALDH7A1 ALG13 ALMS1 ALS2CL AMT ANK3 ANKRD12 AP3S2 ARFGEF2 ARHGEF15 ARHGEF9 ARK2N ARRDC1 ARSA ARX ASAH1 ASH1L ASXL1 ATAD2B ATIC ATP1A2 ATP2B4 ATP6AP2 ATP6V0C B3GNT4 BCKDK BEND3 BEST2 BRAF C1QTNF6 C1orf116 C3orf22 CACNA1A CACNA1G CACNA1H CACNA2D2 CACNB4 CAMK2G CAMK4 CANT1 CASK CASR CBL CCDC125 CCND1 CD46 CDC25B CDKL5 CDS2 CELA3B CELSR1 CELSR3 CENPW CEP55 CHD2 CHD4 CHIA CHRFAM7A CHRNA2 CHRNA4 CHRNA7 CHRNB2 CLCN2 CLCN4 CLN6 CLN8 CLSTN1 CNTN2 CNTN5 CNTNAP2 COL4A4 COL6A2 COL6A3 COL6A5 COL7A1 COQ2 COQ3 CPA6 CR2 CREBBP CRH CRTAC1 CSMD2 CSNK1E CSNK1G1 CSTB CTTNBP2NL CUBN CUL2 CUX1 CUX2 CYP26C1 CYP2U1 DAO DCX DDX50 DENND6B DEPDC5 DHDDS DHTKD1 DIAPH3 DIP2C DNAH7 DNAJC6 DNM1 DPP7 DSG2 DTYMK DYRK1A EEF1A2 EEIG1 EFHC1 EMILIN3 EPHB1 EPM2A EXOSC2 FAM133B FAM227A FAM50A FARP2 FARS2 FASN FCGR2B FETUB FIG4 FLG FLNA FLNC FLT4 FRAT2 GABBR1 GABRA1 GABRA6 GABRB1 GABRB3 GABRD GABRG2 GAS2 GAS2L2 GCM2 GET4 GJD2 GLB1L3 GLIS3 GLRA2 GMEB2 GMPPB GNAO1 GOSR2 GPR108 GRIN1 GRIN2A GRIN2B GRN HADHB HBS1L HCK HCN1 HCN2 HCN4 HDAC4 HEG1 HEMK2 HFE HIPK3 HNRNPH1 HNRNPU HRG HSD17B10 HSF2 HSPG2 IER3IP1 IFT172 IGSF8 IL27RA IPO9 IQSEC1 IQSEC2 ITGB4 ITPR1 JRK KCNA1 KCNB1 KCND2 KCNH2 KCNH5 KCNJ10 KCNMA1 KCNQ2 KCNQ3 KCNT1 KCNV2 KCTD7 KLHL11 KMT2A KMT2B KPNA7 KRT34 KRTAP1-3 LAMA2 LCE1A LDLRAD1 LEMD2 LGI1 LIAS LRRC8D MAN2A2 MANBA MAPK8IP1 MAPT MAST1 MCM9 MECP2 MEF2C MEOX2 MIOX MKLN1 MMP27 MRPS23 MRS2 MSANTD1 MTMR11 MTOR MTRF1 MUC7 MYH14 MYH6 MYO3A MYO5A MYO7B MYO9B MYOM3 NBEA NBPF9 NCOR2 NECAP1 NEDD4L NFASC NFE2L1 NGLY1 NHLRC1 NIPA1 NIPA2 NKAIN3 NLGN2 NLRP5 NLRP8 NOL11 NOTUM NPC1L1 NR1H2 NR2F1 NRARP NTSR2 OPRM1 OR10H2 OR10S1 OSBPL5 PACS2 PAK6 PALLD PAQR8 PASK PCDH12 PCDH19 PDCL2 PDIK1L PIGA PIGN PIGO PIGQ PIK3AP1 PLA1A PLCG2 PLXNA1 PLXNB2 PNKP PNPO POLG PPP1R3B PPP1R3C PPP6R1 PRDM12 PRDM4 PRICKLE1 PRICKLE2 PRKX PRR19 PRRC2B PRRT2 PSEN1 PSEN2 PTEN PTK2B PTPRR PWWP2A QRSL1 RAB5C RALGAPB RALGPS1 RANBP17 RANGAP1 RAPGEF6 RASIP1 RBFOX1 RBFOX3 RD3 RFX3 RGS14 RHOG RIGI RIOK3 RMND1 RP1L1 RRP1B RTKN2 RTP1 RUVBL2 RXFP1 RYR2 SAFB2 SCAF4 SCARB2 SCN1A SCN1B SCN2A SCN3A SCN5A SCN8A SCN9A SDCBP2 SEMA5B SERPINI1 SEZ6 SGCE SKA3 SLAMF1 SLC16A3 SLC1A2 SLC25A12 SLC25A22 SLC26A11 SLC26A8 SLC2A1 SLC35A2 SLC35A3 SLC4A3 SLC5A10 SLC5A12 SLC6A8 SLC8A1 SLC9A6 SLCO1A2 SMG9 SMS SMURF1 SNAPC3 SNIP1 SNX30 SPG7 SPTAN1 SQSTM1 SRPX2 SS18L1 ST3GAL3 ST3GAL5 STK36 STPG2 STX1B STXBP1 SULT1C4 SVIL SVOPL SYN1 SYNGAP1 SYTL5 SZT2 TAAR2 TAF1 TBC1D24 TCF4 TENM2 TEX15 THAP1 THAP4 THOC2 TIFA TK2 TMPRSS5 TNFAIP6 TNK2 TNKS2 TNNI3K TPTE2 TRIM29 TRIM32 TRIM8 TRIO TRMT44 TRMT61A TRRAP TSNAXIP1 TSPYL4 TTN TTYH1 UBE3A UBR5 UNC5CL USP31 USP42 VAMP7 VPS37A WDFY2 WDR19 WDR45 WDR62 WDR82 WNK1 WWOX XPO1 YWHAG ZBTB40 ZC3HAV1 ZFHX3 ZMYND8 ZNF12 ZNF182 ZNF467 ZNF83 ZNF839 ZSCAN2 ZSCAN21 ZSWIM8
